Source: Rummagene, which extracts columns of genes from supplementary tables. Genes are given as human symbols even where the study used another organism, and not in the table's order.

Genes (6): MYBPC3 MYH7 MYL2 MYL3 TNNI3 TNNT2
Column: jmedgenet-2020-106922supp004.txt--gene

Paper: PMC8327322
